Gene lists read by software from the paper's tables and supplementary files (Rummagene). Names were converted to human gene symbols, whatever the organism studied; row order is not kept.

Genes (32): ENPP3 STEAP1 SPDEF CFHR5 CYP1B1 CRELD2 DUSP5 MYBPC2 IL17F PLPPR2 B4GALNT3 P2RY6 CHST4 SERPINB7 TGM5 TTC39A CREB3L1 PLA2G4F EID2 SLC7A4 GJB2 UGGT2 ATP5MK CHI3L2 FAT2 SLC2A10 SH3PXD2B MMP2 FRK ADAM12 EPOR GALNT12
Column: animals-12-01529.nxml--Gene_Name
Caption: In addition, 69 genes in profile 19 were used for the KEGG pathway analysis (**Table A5**)  The differentially expressed genes listed in profile 19LBPMDFISLC5A5STEAP2ACANCPXM1F11LOC102180889UNC5AC1RSLC7A10SLC39A14SLC25A15PRRX2MMP23BCPT1CIL19CREB3L4TMEM106CASPGRND1MMP7BPIFB2PYCR1ADAMTS2LOC102171764QPCTLFAM3BGMDSIMPDH1SYNGR1CCL19NID2TNFSF13

Genes (32): PRRX2 IMPDH1 CREB3L4 CPT1C BPIFB2 SLC7A10 FAM3B SLC25A15 PYCR1 QPCTL SLC5A5 STEAP2 LBP F11 UNC5A SLC39A14 NID2 SYNGR1 TMEM106C ADAMTS2 CPXM1 MMP23B ACAN TNFSF13 CCL19 MMP7 ASPG MDFI C1R RND1 GMDS IL19
Column: animals-12-01529.nxml--Gene_Name_1

Paper: PMC9219503
